Source: Rummagene, which extracts columns of genes from supplementary tables. Genes are given as human symbols even where the study used another organism, and not in the table's order.

Genes (341): ABHD5, ACAD9, ACADM, ACADS, ACADVL, ACTA1, ACTN2, ACTN3, ACVR1, ADSS1, AGL, AIFM1, ALDOA, ALG13, ALG14, ALG2, AMPD1, ANO5, ASCC2, ATP2A1, B3GALNT2, B3GNT2, B4GALNT1, B4GAT1, BAG3, BICD2, BIN1, CACNA1A, CACNA1S, CAMSAP1, CAMSAP2, CAPN3, CASQ1, CASQ2, CAV3, CAVIN1, CELF1, CELF2, CFL2, CHCHD10, CHKB, CKM, CLCN1, CLN3, CMYA5, CNBP, CNTN1, COL12A1, COL6A1, COL6A2, COL6A3, CPT2, CRPPA, CRYAB, CSRP3, CUL3, DAG1, DCST2, DES, DMD, DMPK, DNAJB2, DNAJB6, DNAJC19, DNAJC5, DNM2, DNMT3B, DOK7, DOLK, DPAGT1, DPM1, DPM2, DPM3, DUX4, DYSF, ECEL1, EMD, ENO3, ESRRG, ETFA, ETFB, ETFDH, EXOSC3, FAM111B, FAT1, FBN2, FBXO32, FHL1, FHL2, FKRP, FKTN, FLAD1, FLNC, FYCO1, GAA, GAPDH, GATM, GBE1, GGPS1, GMPPB, GNB4, GNE, GOLGA2, GOSR2, GSN, GYG1, GYS1, HACD1, HADHA, HADHB, HEXB, HINT3, HK1, HNRNPA1, HNRNPA2B1, HNRNPDL, HSPB1, HSPB2, HSPB3, HSPB6, HSPB8, HSPG2, INPP5K, INTS11, ISCU, ITGA7, ITPR1, JAG1, KBTBD13, KCNE1, KCNE3, KCNJ18, KCNJ2, KCNJ5, KCNQ1, KLC1, KLHL40, KLHL41, KLHL9, KY, LAMA2, LAMB1, LAMP1, LAMP2, LARGE1, LDB3, LDHA, LDHB, LIFR, LIMS2, LMNA, LMOD3, LPIN1, LTBP4, MATR3, MB, MBNL1, MBNL2, MBNL3, MEGF10, MGME1, MICU1, MMP8, MSTN, MSTO1, MTM1, MTMR14, MYBPC1, MYBPC2, MYBPC3, MYH1, MYH13, MYH2, MYH3, MYH4, MYH7, MYH8, MYL1, MYL10, MYL11, MYL12A, MYL12B, MYL2, MYL3, MYL4, MYL5, MYL6, MYL6B, MYL7, MYL9, MYLIP, MYLK, MYLK2, MYLK3, MYLK4, MYO18B, MYOM1, MYOM2, MYOM3, MYOT, MYOZ1, MYOZ2, MYOZ3, MYPN, NALCN, NBR1, NEB, NEBL, NEFL, NTRK1, OBSCN, OBSL1, OPTN, ORAI1, PABPN1, PDK3, PDLIM3, PDLIM5, PDLIM7, PERM1, PFKM, PGAM2, PGK1, PGM1, PHKA1, PIEZO1, PIEZO2, PIP4P1, PIP4P2, PLEC, PLEKHG4, PLEKHG5, PLN, PNPLA2, PNPLA8, POGLUT1, POLG, POMGNT1, POMGNT2, POMK, POMT1, POMT2, POPDC1, POPDC3, PREPL, PRKAG2, PUS1, PYGM, PYROXD1, QDPR, RBCK1, RRM2B, RXYLT1, RYR1, SACS, SARS2, SBDS, SBF1, SCN4A, SELENON, SGCA, SGCB, SGCD, SGCE, SGCG, SIL1, SLC22A5, SLC25A20, SLC25A32, SLC25A4, SLC25A42, SLC4A1, SLC52A1, SLC52A2, SLC52A3, SLC5A2, SMCHD1, SMPX, SOD1, SOX10, SPEG, SPP1, SPTAN1, SPTBN5, SQSTM1, SRF, SRPK3, STAC3, STIM1, STIM2, SUCLA2, SYNE1, SYNE2, SYNE3, SYNPO2, TARDBP, TBCE, TCAP, TFG, TIA1, TIAL1, TK2, TMEM126B, TMEM43, TMOD3, TNNC1, TNNC2, TNNI1, TNNI2, TNNI3, TNNT1, TNNT3, TNPO3, TNXB, TOR1AIP1, TP53INP2, TPI1, TPM1, TPM2, TPM3, TPP1, TRAPPC1, TRAPPC11, TRIM32, TRIM54, TRIM55, TRIM63, TRIP4, TTN, TTR, TWNK, UBA1, VCP, VMA21, VRK1, XIRP1, XIRP2, YARS2, YBX3, ZBTB8B, ZNF33A
Column: 41598_2024_54866_MOESM2_ESM.xlsx-Table_S3-Supplementary_Table_S3_A_virtual_gene_panel_of_343_neuromuscular_disorder_genes

Genes (16): ARHGAP9, BIN1, CACNA1S, CASQ2, CLN3, DAP3, DES, DPAGT1, GOLGA2, MATR3, MYBPC3, OBSCN, POMGNT1, TNXB, TPM2, TTN
Column: 41598_2024_54866_MOESM2_ESM.xlsx-Table_S4-Unnamed_19

Genes (20): BIN1, CACNA1S, CASQ2, CLN3, DES, DPAGT1, GOLGA2, MATR3, MSTO1, MYBPC3, MYH8, MYL5, OBSCN, PERM1, POMGNT1, SRF, TNXB, TOR1AIP1, TPM2, TTN
Column: 41598_2024_54866_MOESM2_ESM.xlsx-Table_S4-Unnamed_21

Genes (26): ADSS1, BIN1, CAMSAP1, DMD, DNAJC5, DOK7, DUX4, DYSF, INTS11, KLC1, LAMA2, LAMP2, MBNL1, MBNL2, MSTO1, MYL5, PIEZO1, PIEZO2, PNPLA2, SGCD, SIL1, STIM2, SYNPO2, TNNI2, TNNT3, UBA1
Column: 41598_2024_54866_MOESM2_ESM.xlsx-Table_S6-Unnamed_18

Genes (6): ACTN2, ACVR1, NALCN, PDLIM3, PIEZO1, TNNT3
Column: 41598_2024_54866_MOESM2_ESM.xlsx-Table_S7-Unnamed_20

Genes (10): COL12A1, NEB, OBSCN, PLEC, RYR1, RYR3, SPEG, SYNE1, SYNE2, TTN
Column: 41598_2024_54866_MOESM2_ESM.xlsx-Table_S8-Supplementary_Table_S8_Ten_autosomal_genes_with_the_longest_coding_sequences_associated_with_skeletal_muscle_disorders

Genes (23): ACTA1, CMYA5, COL12A1, DMPK, GOSR2, HSPG2, ITGA7, MYBPC2, MYL3, MYO18B, NEB, OBSCN, PABPN1, PIEZO1, PIEZO2, PLEC, POLG, SACS, SYNE1, SYNE2, TPM3, TTN, XIRP2
Column: 41598_2024_54866_MOESM2_ESM.xlsx-Table_S9-Unnamed_12

Paper: PMC10881483
